Paper: PMC12830202
Source: Rummagene, which extracts columns of genes from supplementary tables. Genes are given as human symbols even where the study used another organism, and not in the table's order.

Column: main.nxml-Table_1-Gene_names
Genes (14): GAPDH, GFPT1, GFPT2, HAS1, HAS2, HAS3, MGAT1, MGAT2, MGAT3, MGAT4A, MGAT4B, MGAT5, OGA, OGT
